Paper: PMC4214331
Gene lists read by software from the paper's tables and supplementary files (Rummagene). Names were converted to human gene symbols, whatever the organism studied; row order is not kept.

Column: ijmm-34-06-1467.pdf-3-Gene
Genes (17): SMPD2, ZNF800, KRT83, EYA4, SLITRK5, SLC7A2, ZNF469, TRIP11, PODXL, PCNT, DAGLA, CD96, ZNF440, AHNAK2, MYH15, ROGDI, OR10Q1
